Paper: PMC10787226
Source: Rummagene, which extracts columns of genes from supplementary tables. Genes are given as human symbols even where the study used another organism, and not in the table's order.

Column: tnsci-2022-0332.nxml--Target_name
Caption: + IFNγ stimulated expression of cytokine transcripts, similar to 24 h pretreatment with apabetalone (**Table 2**)  Cytokine-induced gene expression in hCMEC/D3 cells is reduced by BET protein degradationGeneCCL7CX3CL1CCL2CCL5IL6CXCL8CXCL10CSF2
Genes (5): CXCL10 CCL7 CCL2 IL6 CCL5
